Paper: PMC8207264
Source: Rummagene, which extracts columns of genes from supplementary tables. Genes are given as human symbols even where the study used another organism, and not in the table's order.

Column: sj-xlsx-1-asn-10.1177_17590914211019443.xlsx-Neuron_Samples_-_Strict_-_thold-Unnamed_1
Caption: sj-xlsx-1-asn-10.1177_17590914211019443 - Supplemental material for Metabolism-Based Gene Differences in Neurons Expressing Hyperphosphorylated AT8− Positive (AT8+) Tau in Alzheimer’s Disease  Click here for additional data file
Genes (189): ACACA ACLY ACTB ADGRG1 AGMAT ALDH1A1 ALDH1A2 ALDH1L1 AMD1 ANG APP ARG1 ARG2 ARRDC4 ASL ASNS ASS1 ATF3 ATF4 AZIN1 AZU1 BACE1 BAG5 BHMT CALB1 CALCOCO2 CAMKK2 CAMSAP1 CASP3 CASP4 CASP6 CBS CDK5 CHAT CHDH CHI3L1 CHST10 CLASRP CLIP1 CLOCK COL3A1 CSNK1E CTH CTNND2 CTSB DAO DAPK3 DDAH1 DDIT3 DEFB1 DHFR DHPS DNM2 DNMT1 EEF1A2 EGFR EGLN3 EGR1 EIF4A2 ESR1 FABP5 GALNT7 GAMT GAP43 GATM GFAP GLDC GLOD4 GLS GLS2 GNMT GPC1 GPNMB H3C1 HAL HDAC1 HDAC2 HLA-DRA HMOX1 HSP90B1 IFNAR1 IFNAR2 IFNG IFNGR1 IL10 IL1B IL4 IL6 IMPACT INA ING2 ITGAX KDR KLF6 LCMT1 LDHA LOX LYST MAOA MAP2 MAT2A MAVS MRC1 MTAP MTHFR MTRR MX1 MX2 NCAM1 NCSTN NFE2L2 NGB NIN NLRC3 NOS1 NOS2 NOX1 NOX3 NOX5 NSMAF NTS NTSR1 NUAK1 OAS1 OAT OAZ1 ODC1 OTC PAOX PARK7 PDCD1 PDYN PECAM1 PEMT PER1 PER2 PFN2 PINK1 PKLR PLD1 PPME1 PPP2CA PPP3CC PRDX2 PRKN PRMT1 PRNP RBFOX3 RNASE4 RNASEH1 RNASEL RNASET2 RSAD1 S1PR1 SDHA SIRT2 SLC17A6 SLC17A7 SLC18B1 SLC19A1 SLC25A1 SLC38A1 SLC38A2 SLC3A2 SLC66A1 SLC7A1 SLC7A2 SLC7A6 SLC7A7 SOD1 SOD2 SPP1 SRM SRXN1 STMN2 SYNJ1 TESC TEX14 TF TMEM119 TNF TOMM40 TRIM46 TUBB TXNIP TYMS UBC UCHL1 ZNF224

Column: sj-xlsx-1-asn-10.1177_17590914211019443.xlsx-List_of_Significant_Genes-AT8_vs_NN_Normal
Genes (13): AZIN1 EGFR FAM20C GATM GFAP H3C1 NGB PER1 PER2 SLC18B1 SLC3A2 SLC7A2 TYMS

Column: sj-xlsx-1-asn-10.1177_17590914211019443.xlsx-List_of_Significant_Genes-AT8_vs_NN_AD
Genes (33): ARG2 ASL CAMKK2 CASP3 CLASRP CLIP1 CTNND2 EEF1A2 EGFR FABP5 H3C1 HDAC2 HLA-DRA IFNAR2 INA KDR MAOA MTHFR NOS1 PINK1 PLD1 PPME1 PPP2CA PRMT1 RBFOX3 RSAD1 S1PR1 SLC19A1 SLC38A2 SLC3A2 SLC7A2 TUBB TYMS

Column: sj-xlsx-1-asn-10.1177_17590914211019443.xlsx-List_of_Significant_Genes-NN_AD_vs_NN_Normal
Genes (8): ACTB ASS1 EEF1A2 NGB PER1 PINK1 RSAD1 SOD2
